Paper: PMC11906049
Gene lists read by software from the paper's tables and supplementary files (Rummagene). Names were converted to human gene symbols, whatever the organism studied; row order is not kept.

Column: pone.0315285.s001.xlsx-ISS-vs-Ground_Week1_DEG-Unnamed_1
Genes (29): TEK ID3 PADI2 SERPINB2 PTGDS PENK ALS2CL LRRC15 ATOH8 KRT14 SCD ITGA8 ACAN TNFRSF11B INHBE BST1 ID2 ID1 MYOZ2 DUSP2 CXCL3 LFNG MME CCND2 DLX2 TFF1 MMP15 THBD SDC1

Column: pone.0315285.s001.xlsx-ISS-vs-Ground_Week2_DEG-Unnamed_1
Genes (195): PRTN3 NFATC2 ID1 NCAPG RFX8 ATF3 CDC20 SAPCD2 SOX9 TXNIP PLBD1 BUB1B DTX4 ACTC1 BMF BMP2 KNL1 NR4A2 GTSE1 HLA-DRA G0S2 KIF20B ZNF546 RRAD ID4 WNT9A PMAIP1 ANLN FOSB P2RX5 NPTXR DRAXIN GHRL MCM10 IGF1 RGS2 DTL FAM43A SCD NCAM2 PIP5KL1 CH25H IL12A TOP2A PRR11 CALB2 BUB1 CLDN4 KCNIP2 SLC22A3 TROAP CAMKK1 C5orf46 KLHDC7B MYBPH COL10A1 SPAG5 MMP15 WDR62 DEPDC1B TLR3 HKDC1 LRRC8C DEPDC1 EDN1 IRS2 LAMA1 PTTG1 CCKAR MKI67 NUSAP1 ARHGEF16 PLK1 SCIN ELANE HHIP CASS4 ANOS1 CDCA8 ROR2 HEPH SEMA3A TNFRSF10A AQP11 CTSD BRIP1 ADAP1 TNS4 CCNA2 IFI6 RNF144A TSPAN10 CDK1 BDKRB1 DLGAP5 NKD2 BCL2L11 IQGAP3 NPTX1 SERPINA3 ACKR3 TMTC1 TNIK RARRES2 KY SCG2 LMNB1 DMKN ANO1 SLC16A6 PIMREG DNAI3 DDIT4L ETS2 MYBL2 MAP3K8 JAM2 AURKB PRELP ERCC6L THEMIS2 NR4A3 CRISPLD1 ID2 ZNF331 STAC3 ID3 GEM KIF14 C3 CKS2 RNF144B CENPE NUF2 KIF20A B4GALNT3 OIP5 DLX2 THBD CHAD ASPM IFNE PENK DNER SEMA4A NPAS1 MPO BRCA2 SHCBP1 TNFRSF19 ZNF284 PRC1 HRH1 SLC6A16 LYZ PHLDA1 DHCR7 AVIL CTSK RPP25 TFPI2 IQCN JUP COLEC12 IGF2 ST6GAL1 KIF18B MMP11 CENPF NEURL1B INS-IGF2 RRAGD KIF11 ARHGAP11B SGO1 DUSP2 IL21R CIT KIF5A ATOH8 GJA9 SKA1 HBE1 SNED1 CD37 DYSF DKK2 HTR1F TGFB3 TTK CEP55 CENPK CLK1 PRSS22 TFF1

Column: pone.0315285.s001.xlsx-Week2-vs_Week1_DEG-Supplemental_Table_3_Differentially_expressed_genes_in_the_week_2_vs_week_1_comparison_log2FoldChange_0_585_adjusted_p-value_0_05
Genes (433): AZIN2 MAML3 HHIP NECAB2 EPB41L4B GUCY1B1 ZNF724 HES4 NFE2 PADI2 FIBCD1 SCUBE3 LYST LTF ASF1B SLC2A5 FOXS1 ST8SIA1 FZD8 LFNG CDC20 HSPB7 S1PR3 DLX5 ARRDC4 SACK1D BIRC5 BRIP1 SLC16A13 HSD17B7 CGNL1 BLM RAB3IL1 KRT33B NDNF ACKR3 EPYC CRYM ZWINT DDIT4L EDA2R LRRC17 RGCC TRIB1 ACSL5 MMP11 PANX2 ACVR2A TOP2A PLXNA4 IFI30 CDC45 SKA3 TSPAN2 VAC14 BHLHE41 CDCA2 TACC3 C12orf60 SLC29A1 ERCC6L IGFBP2 ORC6 MYOZ1 SACK1H CMKLR1 PIEZO2 CDC6 C3orf80 LMNB1 KIF18B CLDN14 MAMDC2 ADRB2 AURKB CERS1 CEP55 NCAPH PLXDC1 A2M OMD TTK CENPE SERPINB2 CDCA8 NEFH HLA-DPB1 GXYLT2 NFATC2 CRIP1 SPC25 THBS2 HJURP UCP2 CDCA7 SNED1 MCM5 KIF4A MND1 PTGS2 RASD1 UBE2C PRC1 ORC1 BUB1 TRIP13 KRT16 LCNL1 MME TEDC2 ARHGDIG GHRL DTL PLXDC2 TGFA TAMALIN RDH10 PAG1 SPON2 TPPP3 COL15A1 TACSTD2 EVI2B DDIAS DYSF GABRE MSMO1 CALCRL PLAU KRT23 KIF11 PAPLN SBSN ADRA1D SIK1 MCTP1 P2RX6 EXTL1 CCL7 PLIN2 BCAM AEBP1 PRSS23 PGF LRRC15 CIT LRRC32 SAA1 CDCA5 CCN3 WHRN COL11A1 SECTM1 SETBP1 CRISPLD2 CDH13 IQGAP3 OIP5 ISLR2 PTGES3L KRT19 HSPB6 MYBL2 CACNG7 CNIH3 SLC34A3 FOXQ1 INS-IGF2 CCNB1 CHN1 GINS2 FCMR KCNH1 SLC26A4 SOD3 FADS2 AURKA PTPRB LDHD ROBO3 KREMEN2 SERPINA9 TPX2 COL14A1 ZNF185 KRT17 LOC102724428 WNT16 SCD KNL1 KLF5 S100A5 C1QTNF9B GREM2 PTHLH BUB1B SPP1 KIFC1 MISP3 PLK1 NOG SPAG5 NR4A3 GALNT16 CENPM PBK TNFSF4 FRY ITPKB FMNL1 IGF2 C11orf87 ALDH1A3 GPSM3 CLDN18 COL10A1 ADGRG1 ITPR3 EVI2A NEURL1B SNAI3 PRDM1 FAM111B CCNB2 APOC3 EPHA5 MTFR2 PALM LY6K FLRT1 ANGPTL4 FADS1 MALL COMP NPIPA2 LRRC2 ESCO2 CCDC102B DRAM1 SORCS2 DEPDC1B ADAMTS16 FAM167A GDPD5 HSD17B14 PCLAF BCL2 POLE2 KRTAP2-2 PTTG1 LYPD1 STC2 CDK15 THEM5 EVA1C GRB14 KRT81 DES CCN5 TXNIP FST EN1 UNC5B ANLN ANXA10 GINS4 CCKAR EXO1 PRR11 PENK HMGB2 RASL11A SYNDIG1L GEM RIMS4 TMSB15A ECM2 SYT12 DYNLT4 CLSPN NDC80 ESM1 CDKN2B APOD IMPA2 ABI3BP LDLR MCM10 RASSF2 ADAMTSL3 CKAP2L HMMR NEK2 CASP1 VCAM1 KIF2C PRKCH KCNJ2 SHCBP1 KRTAP1-1 PODN MAN1C1 PSRC1 C11orf96 CALB2 DAW1 RIPK3 ACAN JAG2 NTRK1 OSBPL10 RASD2 TNFRSF11A IDI1 ITGA8 PLD4 KCNK15 HMGCS1 CDC25A DHCR7 PRELP EEIG1 GALNT12 SUSD3 SGPP2 KIF15 WNK4 SLC30A2 OSR1 ELAPOR1 SERTAD4 PALM3 PIMREG POU2F2 LIPG SLC22A3 ASPN PTN SCUBE1 ZNF423 TK1 KRTAP1-5 ADCY4 SPINT2 KLKB1 DOCK2 TCF19 CDC25C IFIH1 IGF1 ATOH8 NR3C2 RIMS3 XIRP1 MKI67 PTGER2 FOXE1 DPYSL4 FAM20A ROR2 FNIP2 CTSK PLCH2 GPR39 NQO1 GINS3 SKA1 KY CHRM2 C1GALT1C1L ASPM CDK1 PTGDS RGN OGN TNFAIP6 S100A4 PDK4 SCN3A KCTD4 PLK4 FOXO1 PILRA INSYN2B APLN GTSE1 DEPTOR CILP2 RAD51AP1 MXRA5 NUF2 VMO1 RARRES2 OPCML JPH2 GDF1 RHPN2 CCND2 NUSAP1 SERPINB10 FBXL13 COL8A2 DISC1 TROAP SYT7 SCG2 PRDM16 ATF3 SLC28A3 IGDCC4 BEX1 DLGAP5 FGD4 KRT34 ARHGEF16 ARC NRROS EPHB1 RANBP3L GCKR RBP4 NCAPG MLC1 EGR2 MGP AHNAK2 APOBEC3B KIF20A PRSS21 FCRLB PTCHD4 RARB B4GALNT3

Column: pone.0315285.s001.xlsx-Week2-vs_Week1_DEG-Unnamed_1
Genes (429): FAM111B DRAM1 HMGCS1 HMMR SLC30A2 PALM3 TNFSF4 KRT81 UNC5B CIT SLC26A4 PAPLN BHLHE41 TACSTD2 PADI2 GPR39 AEBP1 PLAU ABI3BP GINS4 SLC34A3 PTTG1 DAW1 DHCR7 FAM167A GREM2 PTGS2 GCKR RANBP3L TTK PALM PLIN2 SLC22A3 PSRC1 CCND2 ATOH8 PLXDC2 PRDM16 P2RX6 NUSAP1 ECM2 AURKB NEURL1B CRYM PENK SNAI3 HSD17B7 BUB1B INSYN2B MCTP1 ROR2 SLC2A5 CTSK KIF11 FGD4 BLM OSR1 ANXA10 EN1 B4GALNT3 TPX2 CDK15 CKAP2L CDC6 ESM1 DISC1 PGF VMO1 KIF15 SOD3 GXYLT2 GDPD5 TGFA HES4 COL10A1 RBP4 PLD4 ACKR3 BCAM APOC3 ASPM IGDCC4 PIEZO2 CDCA7 DES ANLN FCMR LRRC2 COL8A2 CCKAR DEPTOR SERPINB2 CLDN14 IMPA2 PRELP PILRA SKA1 PIMREG BIRC5 MND1 TRIB1 KIF4A LDHD SERPINA9 GALNT16 PRR11 CDC25A NFATC2 SAA1 PTGES3L SETBP1 S1PR3 CDK1 DYSF CENPE LY6K PTGDS RASSF2 CEP55 KRT33B NEFH KRT34 ARHGEF16 ADRA1D ITPKB CDH13 EDA2R OPCML CHN1 TAMALIN IGF1 XIRP1 ELAPOR1 KREMEN2 GHRL SIK1 ZNF185 KCNH1 NPIPA2 KRT19 MKI67 PTCHD4 ITPR3 KCNJ2 NOG GUCY1B1 ISLR2 ASPN PLK4 APLN LIPG LMNB1 TSPAN2 APOBEC3B ACVR2A PRKCH FOXE1 SLC29A1 IGFBP2 RAB3IL1 NUF2 PLK1 RASL11A DTL ARC NR3C2 ADRB2 MAML3 AZIN2 NFE2 NDNF ADAMTSL3 RGN CDCA5 IFIH1 ASF1B RARB NRROS VCAM1 OSBPL10 LYST S100A5 CACNG7 EVI2B SUSD3 OGN SPP1 PTGER2 GTSE1 PODN KIF2C FAM20A FADS2 KLKB1 AURKA FOXQ1 SYT7 PBK SERTAD4 FADS1 SPC25 SCUBE1 DLGAP5 WHRN EVI2A NDC80 C3orf80 DEPDC1B PRDM1 KIF18B CCN5 POU2F2 EVA1C ZNF724 ARHGDIG CCNB2 ITGA8 CHRM2 TOP2A KCTD4 TACC3 CALB2 TXNIP CDKN2B ACAN SACK1H ATF3 CASP1 CERS1 GEM MXRA5 SBSN OMD ALDH1A3 NEK2 NQO1 CDCA2 RAD51AP1 ERCC6L PTHLH JAG2 BCL2 APOD KIFC1 TK1 SKA3 C1QTNF9B EPB41L4B TMSB15A CCL7 PANX2 RIMS3 RIPK3 DYNLT4 GALNT12 RARRES2 BRIP1 FCRLB ZWINT SLC16A13 SLC28A3 KLF5 DLX5 MALL CLSPN ROBO3 TRIP13 TCF19 NCAPG PCLAF PAG1 NCAPH HLA-DPB1 FLRT1 SNED1 KRT17 KY KNL1 ARRDC4 RDH10 RHPN2 LRRC32 SORCS2 MAMDC2 FOXO1 ADAMTS16 EPHA5 CCNB1 HSD17B14 MAN1C1 MGP CILP2 MCM5 CRISPLD2 HSPB7 SYT12 NTRK1 MCM10 MLC1 GDF1 RASD2 PDK4 CRIP1 GRB14 HHIP IDI1 ACSL5 TPPP3 LTF LYPD1 WNK4 KRT16 PLXNA4 CMKLR1 LDLR COL14A1 ORC6 WNT16 MSMO1 CENPM SCN3A KRT23 FMNL1 ORC1 SACK1D TROAP UBE2C KRTAP1-5 DOCK2 EEIG1 S100A4 COMP ST8SIA1 DDIAS RGCC C11orf96 PLCH2 NECAB2 SECTM1 PRSS21 EPYC HJURP KCNK15 SPAG5 FNIP2 SYNDIG1L GINS2 KRTAP2-2 IGF2 DDIT4L CLDN18 SCUBE3 EPHB1 DPYSL4 IQGAP3 SPON2 EGR2 TNFRSF11A PTPRB LCNL1 LRRC17 C11orf87 BEX1 MTFR2 EXO1 INS-IGF2 HSPB6 TNFAIP6 CDCA8 MYOZ1 PRSS23 FOXS1 KRTAP1-1 FBXL13 ADCY4 GPSM3 FIBCD1 SCD PLXDC1 EXTL1 UCP2 COL11A1 LRRC15 LFNG SHCBP1 ANGPTL4 SERPINB10 ZNF423 VAC14 TEDC2 COL15A1 NR4A3 BUB1 ADGRG1 IFI30 CCDC102B C12orf60 FRY SGPP2 PTN CNIH3 CGNL1 OIP5 CDC20 KIF20A CALCRL STC2 CDC25C JPH2 POLE2 GABRE THBS2 MMP11 FST AHNAK2 MME HMGB2 MYBL2 RIMS4 GINS3 ESCO2 SPINT2 RASD1 FZD8 CDC45 A2M PRC1 SCG2 THEM5

Column: pone.0315285.s001.xlsx-Key_Genes-S1Table_Key_genes_identified_from_the_overlap_of_IPA_and_GSEA_enrichment_analyses_for_weeks_1_and_2
Genes (11): PSMC4 CUL1 RUVBL2 TNFRSF11B ID2 ID3 THBD CCND1 PSMA2 ID1 PSMD14

Column: pone.0315285.s001.xlsx-Key_Genes-Unnamed_2
Genes (240): HDAC1 CDCA8 CKS1B KNL1 MCM4 UBE2C CLDN4 MVD DKK2 CIT INCENP MMP11 PMAIP1 GINS2 PHLDA1 DONSON DEPDC1 TLR3 TRAIP CNTRL BDKRB1 CENPA CCNA2 BIRC5 MCM7 TM7SF2 RFC3 RBL1 PRNP BRIP1 AURKA SMC4 FDFT1 PLK1 EPHA2 IGF2 ID1 MVK TGFB3 ORC5 RACGAP1 MCM6 SUV39H1 LIF FMOD BUB1 CDO1 RPA1 TRIP13 CTSD CDC7 UBE2T LYZ POLD3 GINS1 DEPDC1B BUB1B PRIM2 IDI1 MPO CDKN1A FDPS GTSE1 ESPL1 CHD4 HSPA5 NASP CDC20 RPA2 MAP3K8 KIF2C DNMT1 HMGB2 CENPM HEXA XPO1 RAD54L BDNF CDC25A NUSAP1 H4C3 TROAP MCM3 LAMA1 HMGA2 KIF20A TIMELESS SREBF2 TXNIP IL12A KIF5A FBXO5 KNTC1 ACP2 TPX2 BARD1 SAPCD2 STMN1 CENPK MCM10 RAD51AP1 LDLR LGMN E2F1 MMS22L APOE KIF14 EZH2 TTK LMNB1 CDK2 NR4A3 H2AZ1 ID3 ATP6AP1 FUCA1 ERCC6L KIF18B PIF1 ANP32E POLD1 CCNB2 CBX5 HELLS CDK1 ATRX MRE11 ATF3 TK1 ASPM ACKR3 MCM2 CBX3 GAA IL32 MEIS2 CTSK KIF22 IGF1 SQLE NSDHL AURKB RAD51 OIP5 KIF4A CEBPD JUP RB1 NSD2 JUN NEK7 SKA1 ELANE DNMT3A FGF2 GRN C3 IRS2 SCG2 CKAP2L MCM5 LSS ANLN KIF11 CSF1 ETS2 CDC6 HLA-DRA MYBL2 ATF5 SPC24 CENPF FANCC SC5D NEK2 BMP2 HMGCR NAGLU NFATC2 IFI6 CKS2 FOSB SPAG5 NPC1 GEM NFKBIA DHCR7 PTTG1 SIN3A ID2 ABCA2 RFC2 POLE PPARG SMC2 BCL2L11 POLQ PENK CHEK1 SCD DBF4 ECT2 DUSP1 INSIG1 IL6 CDC45 SGO1 SPC25 TOP2A DLGAP5 SMC3 HRH1 IL1B SCAP JUNB BRCA1 RRAD MAD2L1 PRC1 EDN1 CYP51A1 NCAPG SCARB1 TGFB2 BRCA2 MKI67 RAD21 DMD HMGCS1 GPC4 CENPE CEP55 NUF2 COL10A1 ASAH1 TACC3 GINS4 KIF20B WDR62 NDC80
